Source: Rummagene, which extracts columns of genes from supplementary tables. Genes are given as human symbols even where the study used another organism, and not in the table's order.

Genes (312): ACAT1 ACTN1 ADIRF AK1 AMFR ANKRD10 AOPEP APLNR APMAP APOOL ARGLU1 ARID4B ARL15 ATP5F1E ATP5PF ATRX B2M BAG3 BANF1 BRIP1 BTF3 C12orf57 C1R C6orf62 CALM2 CAVIN1 CAVIN3 CCL14 CD63 CDC37 CDKN2AIP CDS2 CEBPD CELF5 CEP68 CFL1 CIRBP CLEC14A CLK1 CLTA CLTC CNBP CNDP2 COX5B COX7A2 COX7C COX8A CRCP CRYBG3 CSE1L CST3 CTNNAL1 CYB5A CYSTM1 CYYR1 DDAH1 DEDD DIS3L DNMBP DUSP1 DYNLRB1 EEF1A1 EEF1B2 EEF1G EID1 EIF1 EIF2A EIF3E EIF3F EIF4A2 EIF4A3 EIF4B EIF4G2 EMP2 ENY2 EPAS1 EXOSC8 FAM107A FAM177A1 FAU FKBP9 FLOT1 FOXP1 FUS GABARAP GADD45B GGNBP2 GIMAP1 GIMAP5 GIMAP7 GNG11 GON4L GRB10 GSN GUK1 H2AZ1 H3-3B HBS1L HES1 HFE HIVEP2 HLA-C HLA-DPA1 HLA-DPB1 HLA-DQA1 HLA-DQB1 HLA-DQB2 HLA-DRA HLA-E HMGB1 HNRNPA1 HNRNPH1 HNRNPUL1 HSD17B11 HSPA1A HSPA8 HSPG2 ID3 IER3 IFI27 IFITM1 IGFBP4 INTS10 ISCU ITM2B KDELR2 KIAA1191 KLF2 LHFPL6 LIFR LUC7L MACROH2A1 MEF2C MLKL MRFAP1 MRPL33 MSH6 MT2A MYDGF MYG1 MYL6 NACA NANOG NASP NDUFA1 NDUFB10 NDUFB4 NFKBIA NOCT NOVA1 NPDC1 OAZ1 OGT OLAH OST4 PAFAH1B2 PAIP2 PEX11B PFDN5 PGK1 PHLDA1 PIM1 PNN POLR2K PPIC PPP1R12A PPP6R3 PRDX4 PRNP PSMB3 PSMD6 PSME3IP1 PTMA RAB1A REEP5 RHOC RIOX2 ROCK1 RPL10 RPL10A RPL11 RPL12 RPL13 RPL14 RPL15 RPL17 RPL18 RPL18A RPL19 RPL21 RPL22 RPL23 RPL23A RPL24 RPL26 RPL27 RPL27A RPL28 RPL29 RPL3 RPL30 RPL31 RPL32 RPL34 RPL35 RPL35A RPL36 RPL36A RPL36AL RPL37 RPL37A RPL38 RPL39 RPL41 RPL5 RPL6 RPL7 RPL7A RPL8 RPL9 RPLP0 RPLP1 RPLP2 RPP30 RPS10 RPS11 RPS12 RPS13 RPS14 RPS15 RPS15A RPS16 RPS18 RPS19 RPS2 RPS20 RPS21 RPS23 RPS24 RPS25 RPS26 RPS27 RPS27A RPS28 RPS29 RPS3 RPS3A RPS4X RPS5 RPS6 RPS7 RPS8 RPS9 RPSA RTCB RTF2 RUNDC3B S100A10 S100A16 S100A4 S100A6 SARS2 SEC11A SELENOP SELENOW SERF2 SHROOM4 SLC25A36 SLC43A3 SNX1 SNX9 SPATS2L SPRY1 SRP14 SRPX SRRM2 SRSF2 SRSF7 SSR1 SSR4 STAB1 STMN1 SYNE2 SYNGR2 TAF1C TBCA TCP1 THBS1 TIMP3 TINF2 TLE3 TMEM256 TMSB4X TOMM7 TP53RK TPT1 TRAPPC13 TRIM38 TSC22D3 TSPAN13 U2AF1 UBA52 UBXN4 UQCRH UXT VDAC3 VWF WDR43 WSB1 ZNF281 ZNF709 ZNHIT1
Column: Table_1.xlsx-Sheet1-Supplementary_Table_1_Genes_regulated_2-fold_in_SSc_compared_to_healthy_skin_endothelial_cells
Caption: genes in SSc compared to HC endothelial cells (Supplementary Figure 4 and Supplementary Table **1**)  Genes regulated < 2-fold in SSc compared to healthy skin endothelial cells  Click here for additional data file

Genes (312): ACAT1 ACTN1 ADIRF AK1 AMFR ANKRD10 AOPEP APLNR APMAP APOOL ARGLU1 ARID4B ARL15 ATP5F1E ATP5PF ATRX B2M BAG3 BANF1 BRIP1 BTF3 C12orf57 C1R C6orf62 CALM2 CAVIN1 CAVIN3 CCL14 CD63 CDC37 CDKN2AIP CDS2 CEBPD CELF5 CEP68 CFL1 CIRBP CLEC14A CLK1 CLTA CLTC CNBP CNDP2 COX5B COX7A2 COX7C COX8A CRCP CRYBG3 CSE1L CST3 CTNNAL1 CYB5A CYSTM1 CYYR1 DDAH1 DEDD DIS3L DNMBP DUSP1 DYNLRB1 EEF1A1 EEF1B2 EEF1G EID1 EIF1 EIF2A EIF3E EIF3F EIF4A2 EIF4A3 EIF4B EIF4G2 EMP2 ENY2 EPAS1 EXOSC8 FAM107A FAM177A1 FAU FKBP9 FLOT1 FOXP1 FUS GABARAP GADD45B GGNBP2 GIMAP1 GIMAP5 GIMAP7 GNG11 GON4L GRB10 GSN GUK1 H2AZ1 H3-3B HBS1L HES1 HIVEP2 HLA-C HLA-DPA1 HLA-DPB1 HLA-DQA1 HLA-DQB1 HLA-DQB2 HLA-DRA HLA-E HMGB1 HNRNPA1 HNRNPH1 HNRNPUL1 HSD17B11 HSPA1A HSPA8 HSPG2 ID3 IER3 IFI27 IFITM1 IGFBP4 INTS10 ISCU ITM2B KDELR2 KIAA1191 KLF2 KMT2D LHFPL6 LIFR LUC7L MACROH2A1 MEF2C MLKL MRFAP1 MRPL33 MSH6 MT2A MYDGF MYG1 MYL6 NACA NANOG NASP NDUFA1 NDUFB10 NDUFB4 NFKBIA NOCT NOVA1 NPDC1 OAZ1 OGT OLAH OST4 PAFAH1B2 PAIP2 PEX11B PFDN5 PGK1 PHLDA1 PIM1 PNN POLR2K PPIC PPP1R12A PPP6R3 PRDX4 PRNP PSMB3 PSMD6 PSME3IP1 PTMA RAB1A REEP5 RHOC RIOX2 ROCK1 RPL10 RPL10A RPL11 RPL12 RPL13 RPL14 RPL15 RPL17 RPL18 RPL18A RPL19 RPL21 RPL22 RPL23 RPL23A RPL24 RPL26 RPL27 RPL27A RPL28 RPL29 RPL3 RPL30 RPL31 RPL32 RPL34 RPL35 RPL35A RPL36 RPL36A RPL36AL RPL37 RPL37A RPL38 RPL39 RPL41 RPL5 RPL6 RPL7 RPL7A RPL8 RPL9 RPLP0 RPLP1 RPLP2 RPP30 RPS10 RPS11 RPS12 RPS13 RPS14 RPS15 RPS15A RPS16 RPS18 RPS19 RPS2 RPS20 RPS21 RPS23 RPS24 RPS25 RPS26 RPS27 RPS27A RPS28 RPS29 RPS3 RPS3A RPS4X RPS5 RPS6 RPS7 RPS8 RPS9 RPSA RTCB RTF2 RUNDC3B S100A10 S100A16 S100A4 S100A6 SARS2 SEC11A SELENOP SELENOW SERF2 SHROOM4 SLC25A36 SLC43A3 SNX1 SNX9 SPATS2L SPRY1 SRP14 SRPX SRRM2 SRSF2 SRSF7 SSR1 SSR4 STAB1 STMN1 SYNE2 SYNGR2 TAF1C TBCA TCP1 THBS1 TIMP3 TINF2 TLE3 TMEM256 TMSB4X TOMM7 TP53RK TPT1 TRAPPC13 TRIM38 TSC22D3 TSPAN13 U2AF1 UBA52 UBXN4 UQCRH UXT VDAC3 VWF WDR43 WSB1 ZNF281 ZNF709 ZNHIT1
Column: Table_1.xlsx-Sheet1-Unnamed_1

Paper: PMC6174292
